Source: Rummagene, which extracts columns of genes from supplementary tables. Genes are given as human symbols even where the study used another organism, and not in the table's order.

Genes (7): TBC1D23 ANKMY2 ESYT2 LONRF2 CHEK1 NPLOC4 SMYD5
Column: pone.0034310.s003.pdf-2-Restin_CLIP-170
Caption: suppressed the wing and eye phenotypes, respectively. We identified 51 of the modifiers genes (**Table S1**)  Molecular analysis of some GOF modifiers of the Vpu-induced wing and eye phenotypes. (PDF)  Click here for additional data file

Paper: PMC3315533
